Gene lists read by software from the paper's tables and supplementary files (Rummagene). Names were converted to human gene symbols, whatever the organism studied; row order is not kept.

Genes (21): CHPF, PLA2G5, SHC1, GGCT, MRPL36, TOMM7, LRRK2, TIMM50, PLAUR, MFF, SSBP1, LMNA, VDAC1, ABCB8, APEX1, HSPA5, NUDT1, RBP1, PHB2, AGK, HK1
Column: 12967_2022_3657_MOESM9_ESM.csv--Supplementary_Table_4_The_21_prognositc_DE-MRGs_based_on_the_TCGA_GBM_cohort
Caption: expression analysis of the GBM single-cell dataset revealed that 201MRGs, including 172 upregulated and 2**9**  Additional file 9: Table S4. The 21 prognositc DE-MRGs based on the TCGA GBM cohort

Genes (200): SLC11A2, RAB7A, GOT2, REXO2, MRPL28, STOML2, MRPL42, MRPL22, DECR1, ETFB, HAX1, GSDME, MAP1LC3B, ARL2BP, YWHAH, CAP1, VDAC1, MAPT, GRSF1, MPV17, SGK1, PSMD10, MRPL57, NLRP3, ATP5IF1, ATF2, ROMO1, JUN, KIF1B, GSTP1, TMX2, RPS3A, METTL17, RTN3, MRPL4, PINK1, RNF144B, LRPPRC, YWHAE, MRPL17, HINT2, LMNA, AHCYL1, QTRT1, NENF, SOD1, MRPL43, S100A9, MRPS18A, UNG, GLS, LRRK2, MRPL37, FZD3, ADPRS, TRMT10C, GGCT, SDHB, PNPT1, CST3, APC2, MAPK10, YWHAZ, MRPL15, BAD, GNG12, PLAUR, MRPL39, MRPL32, ATP5F1A, YME1L1, DAP3, DDX1, HIGD1A, TOMM7, SHC1, PHB1, PPIF, HSPA9, ABCB8, SFXN3, TIMM50, PHB2, RAB11B, VIM, MCL1, NDUFS2, TUFM, BNIP3, NUDT1, BID, SNN, VAT1, DLC1, DNAJA1, PRPF6, ATP5MC1, RMDN3, TRAK1, UQCR10, MRPL36, CRLS1, HK2, AK2, ATP5PB, FAM162A, C1QBP, MRPL9, SLC25A37, KEAP1, CYCS, SLC25A4, MRPL16, RNASET2, DIABLO, FKBP4, ANK2, SSBP1, PEMT, HK1, MRPL47, HSPA5, KLC1, SIGMAR1, BEX3, PCNA, SPCS1, ATPAF1, SLC25A25, SHMT2, FASTK, SCP2, DUT, HSD17B10, DNAJA3, MRPL20, ARC, SFXN1, VDAC3, UQCRQ, MRPL13, GABARAPL2, CANX, SLC25A3, CHPF, MPC1, PRELID1, AGK, GK, ITPR2, CLU, NME4, CISD1, TIMM13, MRPL40, GADD45GIP1, TIMM17A, DYNLL1, MRPL11, DDX21, MRPL18, MRPL19, ACSL4, MRPL51, MRPL24, NDUFS4, SOD2, HADH, PDCD5, APEX1, FIS1, RBP1, PYCARD, DEGS1, NDUFB11, PLA2G5, FEZ1, IFI6, CLCC1, FASTKD4, MRPL38, MRPL21, ARRB2, MRPL3, ATP5PF, GPX1, ATG12, FIBP, MRPL50, SFXN5, HCLS1, CNR1, YWHAQ, SDHD, AGPAT5, HADHB, MLLT11, MFF, JTB, RCC1L
Column: 12967_2022_3657_MOESM8_ESM.csv--Supplementary_Table_3_The_201_DE-MRGs_between_neoplatstic_and_non-neoplastic_cells; 12967_2022_3657_MOESM8_ESM.csv--Unnamed_6
Caption: genes, were significantly differentially expressed between neoplastic and non-neoplastic cells (Fig. 1A, Additional file **8**)  Additional file 8: Table S3. The 201 DE-MRGs between neoplatstic and non-neoplastic cells

Paper: PMC9524046
